Paper: PMC6592905 (part 1 of 5)
Source: Rummagene, which extracts columns of genes from supplementary tables. Genes are given as human symbols even where the study used another organism, and not in the table's order.

Column: 41598_2019_45047_MOESM4_ESM.xlsx-DE_gene_list-Unnamed_1
Caption: set of known genes involved in cardiogenesis and cardiomyocyte maturation, a PCA analysis (Table **S3**)  Table S3
Genes (713): AAGAB, AAR2, AASDH, ACAD8, ACBD3, ACKR3, ACSL4, ACTR1B, ACVR1B, ADGRL3, ADO, AEBP2, AHCYL1, AK3, ALDH9A1, ALS2, AMMECR1L, AMT, ANAPC13, ANAPC5, ANGEL1, ANGPT2, ANTKMT, ANXA6, AP1AR, AP1S2, AP4E1, APLNR, APMAP, APOOL, ARF1, ARF4, ARFGEF1, ARFIP1, ARHGAP19, ARHGAP24, ARIH1, ARL8A, ARLN, ARMCX1, ARMCX3, ARMCX5, ARNT, ARRDC3, ARSK, ATF1, ATG101, ATP2C1, ATP5F1A, ATP5MC3, ATP6V0B, ATP6V1D, ATP6V1E1, ATXN10, AXIN2, B3GALT6, BABAM1, BAG6, BBS2, BCAS2, BEX3, BNIP2, BROX, BTN2A2, BUB3, C11orf24, C12orf76, C17orf75, C2CD3, C5orf15, C5orf22, C8orf76, C8orf82, CABIN1, CACFD1, CAMKK2, CAMTA1, CANT1, CAPZB, CBLL1, CBX2, CCDC170, CCDC90B, CCDC92, CCNDBP1, CCNG1, CCNY, CCT2, CD9, CDC23, CDC25C, CDC34, CDC42, CDC50A, CDCA8, CDIPT, CDK17, CDK2, CDK4, CDK5R1, CDKN2D, CDKN3, CEMIP2, CENPV, CERS4, CFAP97, CFLAR, CGGBP1, CHEK2, CHERP, CHM, CHMP2A, CHMP5, CHP1, CHRAC1, CHTOP, CLASP1, CLDN18, CLP1, CLPTM1, CLPTM1L, CLTC, CMAS, CMPK1, CMTR1, CNIH1, CNOT6, CNPPD1, CNPY1, COA1, COLEC12, COLGALT1, COMMD6, COPS3, COQ5, COX15, COX7A2, CPNE1, CPNE3, CROCC, CRY1, CSE1L, CSNK1D, CSPG5, CSTF1, CTSO, CUTA, CYRIB, CYSTM1, CYTH1, DACT1, DAPK3, DARS1, DAZAP2, DCAF11, DCAF5, DCTN4, DCUN1D5, DDAH1, DDB1, DDHD2, DDX17, DDX23, DDX25, DDX28, DDX3Y, DDX6, DENND6A, DERL1, DET1, DEXI, DGCR2, DHRS1, DHRS7, DHX15, DHX40, DKK1, DLC1, DNAAF2, DNAJB9, DNPH1, DPP8, DPY19L4, DTNA, DTNBP1, DTX3, DUSP16, DVL3, DYNC1I2, DYNLT1, DYNLT2B, E2F4, ECT2, EED, EFCAB14, EGLN1, EI24, EID2, EIF2B2, EIF4G2, EIF4H, ELFN1, ELMOD2, ELOVL5, EMC1, EMC8, ENY2, EPB41L3, EPC1, EPHA4, ERGIC1, ERLEC1, ETNK1, EXOC2, EXOC7, FAM162A, FAM89A, FANCG, FANCL, FAR1, FAR2, FARSB, FBXL17, FBXL7, FBXO30, FBXW9, FEZ2, FGGY, FIZ1, FKBP9, FLCN, FLRT3, FN3KRP, FNIP1, FNTB, FTO, FUCA1, FUCA2, FUS, GABARAPL2, GALC, GALNT11, GATA4, GCA, GNAI1, GNPDA1, GNS, GOLPH3, GOLPH3L, GPCPD1, GRAP2, GRSF1, GSTA4, GSTM4, GTF2E2, HACD3, HAS2, HBP1, HDHD5, HEATR1, HES6, HGSNAT, HINT1, HLA-DQB1, HNF4A, HNRNPA0, HPS3, HSD17B14, HSF1, HSPA1A, HTATIP2, HYI, ID3, IDH3B, IDS, IFI27L1, IFITM1, IFT52, IGFBPL1, IMP3, IMPA1, IPO7, IPO8, IQGAP3, IRF2BPL, ISCA2, ITGB3BP, IVNS1ABP, JUND, KAT6A, KAT7, KBTBD11, KBTBD7, KCTD5, KCTD7, KDM3A, KHNYN, KIF2C, KIF9, KIFC3, KLF11, KLF13, KLHL26, KLHL36, KLHL4, KLHL9, KPNA2, KRT10, LAMC1, LAMP2, LARGE1, LAS1L, LCORL, LDLRAD4, LGALS1, LGR5, LIX1L, LLGL1, LMF1, LMO3, LNX2, LPAR6, LRFN4, LRRC41, LSM5, LTA4H, LTAP1, LZTFL1, MACROH2A1, MACROH2A2, MAF, MAGED1, MAGEF1, MAGEH1, MALSU1, MAN1A1, MAP3K7, MAP4K3, MAPK13, MAPK1IP1L, MAPK9, MAPKAPK2, MAU2, MAX, MBD2, MCFD2, MCL1, MDC1, MDM4, MED20, MED31, METTL1, MFF, MFSD2B, MGST2, MIB1, MICOS13, MIS12, MLH1, MMGT1, MOAP1, MPLKIP, MPP1, MRFAP1, MRFAP1L1, MRPL20, MRPL34, MRPS14, MRPS23, MSL1, MSX1, MT1G, MT1H, MTCH1, MTF1, MTFR1, MTPAP, MTPN, MTX2, MVB12A, N4BP1, NAA30, NAGS, NAT14, NAXD, NDST1, NDUFA1, NDUFB7, NDUFS4, NEDD1, NELFB, NFIL3, NFS1, NFU1, NGDN, NGLY1, NIF3L1, NIPSNAP2, NIPSNAP3A, NPM3, NRBP1, NRP1, NSF, NSL1, NSMAF, NT5C, NTAQ1, NUDT16L1, NUP35, NUP37, NXN, ODC1, OPN3, OSER1, OTUD1, OXSR1, P3H2, P4HA1, P4HA2, PABIR1, PAFAH1B1, PAK1, PAK2, PALB2, PAN3, PANK1, PAQR3, PAQR8, PARD6G, PARK7, PCBP1, PCGF3, PCID2, PCSK1, PDCD6, PDCL, PDS5A, PET117, PEX11B, PEX39, PFKFB3, PFN2, PGK1, PGM1, PGS1, PHF6, PIAS3, PICALM, PIP5K1A, PITHD1, PITPNA, PJA2, PLK4, PLOD2, PLPP7, PLSCR1, PNPO, PNRC1, POC1A, POC1B, POLG, POLR1H, POLR2M, POP4, POR, PPM1B, PPP2CB, PPP4R3B, PRDM1, PREPL, PRKRA, PSAP, PSMA1, PSMD11, PSMD13, PSMD5, PSMG3, PTDSS1, PTP4A3, PTPN23, PUDP, PYGO1, PYURF, RAB11A, RAB11B, RAB18, RAB28, RAB2B, RAB5B, RAD17, RAE1, RAN, RAP2A, RARS2, RASGRP3, RB1, RBBP7, RBFA, RBM15, RBM4B, RCCD1, RETSAT, REX1BD, RFC5, RFK, RFNG, RGP1, RNF166, RPA1, RPIA, RPL30, RRAGA, RTCB, RTL8A, RWDD4, RYK, SAC3D1, SACK1D, SACM1L, SAMD13, SAP130, SAT1, SATB1, SCCPDH, SCOC, SCYL3, SDCBP, SDR39U1, SEC14L1, SEC23B, SEC24B, SELENBP1, SENP7, SEPTIN9, SERAC1, SERF2, SERPINB1, SESN3, SETDB1, SF1, SGPL1, SHC2, SIRT1, SKIC8, SLC16A3, SLC25A13, SLC25A3, SLC30A1, SLC30A6, SLC35A5, SLC35C1, SLC35D2, SLC35F5, SLC4A1AP, SLC9A6, SMAD5, SMARCA1, SMIM24, SNAP47, SND1, SNRNP27, SNW1, SNX4, SNX7, SORCS3, SORD, SOX17, SP1, SPG21, SPIN4, SPINT2, SRGAP2, SRSF6, STAMBP, STARD3NL, STAT2, STIM1, STK24, STK25, STMN1, STRAP, STRN4, STX6, STX8, SUGP2, SURF4, SUZ12, SYPL1, TADA3, TAF12, TAF7, TBX3, TCTN3, TERF2, TFIP11, TGFBRAP1, THAP11, THAP4, TIAL1, TIFA, TIGD2, TINF2, TLNRD1, TM2D3, TM9SF3, TMCC1, TMCO1, TMED4, TMEM14C, TMEM164, TMEM230, TMEM248, TMEM258, TMEM33, TMEM59, TMEM60, TMEM70, TMEM80, TMTC2, TMTC4, TNFRSF19, TNKS2, TOMM34, TOP2B, TP53BP2, TPP1, TPST2, TRAF6, TRAM2, TRAPPC3, TRAPPC4, TRAPPC9, TRIM11, TRIM37, TRIP13, TRMT112, TRMT61B, TRUB1, TSC22D1, TSLIG3B, TSPYL4, TSPYL5, TTC21B, TTC9, TUG1, TUSC1, TZMP1, UAP1, UBAC1, UBE2D2, UBE2D3, UBE2E3, UBE2R2, UBL3, UMAD1, UQCRFS1, USP38, USP5, USP51, VAMP4, VEZF1, VGLL4, VMA21, VMA22, VPS4A, VPS51, VPS72, VWF, WASHC5, WDR11, WDR19, WDR26, WDR45B, WIZ, WTAP, XKR6, XPNPEP1, YTHDF2, YTHDF3, YWHAG, ZBED4, ZBTB1, ZBTB10, ZBTB33, ZC3H7B, ZC3HAV1, ZDHHC3, ZDHHC7, ZFAND3, ZFAND5, ZFX, ZFYVE1, ZFYVE27, ZIK1, ZKSCAN4, ZMAT3, ZNF16, ZNF24, ZNF275, ZNF281, ZNF304, ZNF316, ZNF317, ZNF468, ZNF557, ZNF664, ZNF687, ZNF738, ZNF772, ZNF875, ZNHIT3, ZSCAN21, ZWINT

Column: 41598_2019_45047_MOESM4_ESM.xlsx-DE_gene_list-Unnamed_4
Caption: set of known genes involved in cardiogenesis and cardiomyocyte maturation, a PCA analysis (Table **S3**)  Table S3
Genes (713): AARSD1, ABCA8, ACIN1, ADAM15, ADCY6, ADRM1, ADSL, AFG2A, AGAP6, AGO2, AGO3, AGPAT5, AGRN, AHCTF1, AK6, AKAP10, ALB, ALKBH4, AMBRA1, AMH, ANKRD11, ANKRD18B, ANKRD36C, ANKRD54, ANKS3, ANTXR1, AP1G2, AP2A2, AP2M1, AP4S1, ARHGAP23, ARHGAP8, ARHGEF10, ARHGEF11, ARID1B, ARL16, ARL6IP4, ARMC7, ASB1, ASB6, ASIC1, ASNS, ASS1, ATAD3C, ATF4, ATF5, ATF6B, ATP5MJ, ATP6AP2, ATXN2L, AUP1, AXIN1, BACC1, BAK1, BANF1, BANP, BAP1, BAZ1B, BAZ2A, BCL9L, BCLAF1, BLCAP, BOD1L1, BRD2, BRD7, BUD23, BUD31, C12orf43, C19orf47, CACYBP, CALR, CAPN10, CARS2, CAVIN1, CC2D1A, CCDC124, CCDC137, CCDC142, CCDC18, CCDC28B, CCDC6, CCDC77, CCND3, CCP110, CCT7, CCZ1B, CD58, CDC123, CDK18, CDRT4, CDV3, CEBPZ, CENPS, CEP85, CERS5, CES2, CFAP69, CFI, CHAF1A, CHD1, CHD4, CHD7, CHLSN, CHMP4A, CHORDC1, CHRNA5, CHST10, CLASRP, CLCN2, CLCN3, CLHC1, CLN3, CLN6, CLPP, CLSPN, CNN2, CNNM3, CNOT7, CNPY2, COA8, COPS6, COX11, CPSF3, CPT1B, CREBBP, CRTC2, CS, CSNK1A1, CTBP1, CTBP2, CTCF, CYLD, CYP20A1, CYP51A1, DAXX, DCLRE1C, DCTN5, DDI2, DDIT3, DDX11, DDX19B, DDX39A, DDX47, DDX49, DDX51, DEDD2, DEF8, DESI1, DHFR, DHRS7B, DIABLO, DIAPH2, DMAP1, DMPK, DMTF1, DNAJC18, DNAJC24, DNAJC7, DNASE2, DNMT3A, DOHH, DPP9, DRAP1, DYNC2I2, ECE1, EEF1A1, EEF1B2, EEF1D, EGFL8, EGLN2, EIF1, EIF1AX, EIF2AK4, EIF2S2, EIF3B, EIF3E, EIF3G, EIF3I, EIF4EBP1, EIF4EBP3, EIF4G3, EIF5AL1, EIF6, ELAC2, ELL3, ELMO3, ELOF1, ELOVL1, EPM2AIP1, ERH, ERP29, ETF1, EXOSC10, EXOSC2, EXOSC9, FABP5, FAHD1, FAM120A, FAM133B, FAM234B, FANCB, FARSA, FBH1, FBXL18, FDX2, FEM1A, FGB, FGFR3, FGG, FKBP10, FKBP11, FKBP2, FLNC, FN1, FOXO4, FOXRED1, FTSJ3, FUBP1, G0S2, GABARAP, GABBR1, GALM, GAN, GAPDH, GARS1, GATAD1, GATB, GBF1, GEMIN2, GNB5, GNG10, GNL2, GNL3, GOLGA6L9, GRPEL1, GSDMD, GSK3A, GSS, GTF2IRD2, H1-2, HADHA, HAUS6, HAUS7, HAX1, HCFC1R1, HDAC6, HERC2, HM13, HNRNPA1, HNRNPA1L3, HNRNPA2B1, HNRNPC, HOOK3, HOXA4, HSD17B7, HSP90AB1, HSPA1B, HSPA5, HSPD1, HSPE1, HUWE1, IDH1, IFRD2, IGF2BP1, INO80E, INPP5B, INTS3, IPO11, IRF3, JDP2, KANSL3, KCNJ14, KCTD9, KIAA0319L, KIAA1143, KLHDC3, KMT2A, KMT5A, KPNA6, KRI1, KRT18, KRT8, LIMK2, LIMS1, LITAF, LOC102724159, LPCAT1, LRP1, LRP5, LTB4R, MAP1A, MAP2K2, MAP3K14, MAP7D2, MAPKBP1, MARK2, MAVS, MBD4, MCEE, MCM10, MCM4, MECP2, MED17, MEPCE, METTL16, METTL2A, MGA, MGAT1, MGRN1, MMADHC, MMS22L, MOCOS, MON1A, MON1B, MPDU1, MPHOSPH8, MRGBP, MRM2, MRPS15, MRPS17, MRPS26, MRPS9, MRTFA, MRTO4, MSTO1, MTFP1, MTG2, MTMR14, MUL1, MYH3, MYH6, MYL7, MYL9, MZF1, N4BP2, N4BP2L2, NAA40, NAA50, NACC1, NAT10, NDUFA13, NDUFA5, NDUFAF2, NDUFC1, NDUFS8, NDUFV2, NECTIN2, NEK8, NFKBIB, NFKBID, NFX1, NFYA, NHEJ1, NHSL1, NLE1, NME2, NMT1, NNAT, NOC2L, NOL11, NOL12, NOL6, NOL7, NOL9, NOM1, NOMO1, NOP14, NOP56, NOS1AP, NOSIP, NPFFR1, NPIPB2, NPIPB4, NPM1, NSMF, NSUN2, NT5C3B, NUDC, NUDT2, NUFIP1, NUP214, NUP50, NUTF2, OGFR, OGG1, OLFM2, ORMDL2, OSTC, PAIP1, PAIP2B, PAK1IP1, PARD6A, PBX2, PCDHA12, PCNT, PDIA3, PFDN5, PFDN6, PFN1, PHC1, PIK3C2A, PIK3C3, PIK3R2, PILRB, PLCXD1, PLEKHG4B, POU2F1, PPIL1, PPIL3, PPP1R12C, PPRC1, PRDM15, PRELID1, PRKAG1, PRPF19, PRPF38A, PRPF38B, PRPF6, PRPF8, PRRC2C, PRSS53, PSMB7, PSMC1, PSMC3, PSMD4, PSMD8, PSME2, PSPC1, PTK2, PTMA, PTPMT1, PUM1, QPCTL, QRSL1, QTRT1, RAB1B, RAB34, RAB6A, RABEPK, RABL6, RACK1, RAD1, RAD23B, RAF1, RALGAPA1, RALY, RANBP1, RANBP3, RAP1B, RBBP4, RBBP5, RBBP8, RBM10, RBM14, RBM25, RBM8A, RBPMS2, RC3H1, RCC2, RECQL5, REXO4, RFC2, RGS5, RIF1, RNF111, RNF167, RNF187, RPF2, RPL10, RPL10A, RPL11, RPL12, RPL13A, RPL14, RPL17, RPL18A, RPL21, RPL22L1, RPL23, RPL23A, RPL24, RPL26, RPL26L1, RPL27, RPL29, RPL3, RPL31, RPL32, RPL34, RPL35, RPL36A, RPL36AL, RPL4, RPL41, RPL5, RPL6, RPL7, RPL7A, RPL7L1, RPL9, RPLP0, RPLP1, RPP40, RPS10, RPS11, RPS12, RPS14, RPS15, RPS17, RPS18, RPS2, RPS20, RPS23, RPS24, RPS25, RPS26, RPS27, RPS28, RPS3A, RPS4X, RPS4Y1, RPS7, RPS8, RPSA, RRP15, RRP7A, RRS1, RSBN1L, RSL1D1, SAFB2, SALL2, SARNP, SARS1, SBF1, SCAF11, SCAMP4, SCG2, SDHD, SEC22B, SELENOT, SEPHS1, SET, SETD1A, SF3A2, SF3A3, SF3B3, SFXN4, SGSM2, SH2B3, SH3GL1, SIRT7, SIVA1, SKI, SLC25A23, SLC35B4, SLC50A1, SLC60A2, SLC7A5, SMC5, SMG1, SMN2, SMS, SNAPC4, SNF8, SNRPC, SNRPD3, SNRPF, SNRPN, SPTBN2, SRCAP, SRP14, SSU72, ST13, STAT3, STRBP, SUB1, SUMF2, SUMO1, SUMO2, SUPV3L1, SURF2, SUSD5, SWAP70, SYMPK, SYNGAP1, TAF2, TALDO1, TARS1, TARS2, TASOR2, TBC1D22A, TBC1D2B, TBCA, TBCC, TBKBP1, TCOF1, TECPR1, TECR, TEK, TENT4A, TFE3, THADA, THOC3, THOC5, TIMCC, TIMM13, TIMM44, TIMM8B, TLCD2, TLK2, TMA7, TMEM115, TMEM222, TMEM88, TMSB4X, TMX2, TNFRSF1A, TNFRSF25, TNNI1, TNNT2, TNPO2, TNRC6B, TOP3A, TOX4, TP53I13, TPD52L2, TPM2, TPT1, TRAF2, TRAPPC5, TRAPPC6B, TRIB3, TRIM56, TRIM65, TRNAU1AP, TRPM7, TSEN54, TTC3, TTF1, TTLL12, TUBA8, TUBB3, TULP3, TWF2, TXN2, TYRO3, TYW1, TYW1B, UBR5, UCK1, UFD1, UNC5B, UPF2, UQCRB, USP12, UTP14A, UTY, VOPP1, VPS25, WDR43, WDR62, WDR74, XIAP, XKR8, XPOT, XRCC2, YBX1, YBX3, YJU2B, YWHAZ, ZBTB7A, ZBTB9, ZC3H13, ZDHHC8, ZFC3H1, ZFP82, ZFTA, ZHX3, ZNF106, ZNF140, ZNF141, ZNF32, ZNF331, ZNF347, ZNF37A, ZNF397, ZNF417, ZNF426, ZNF430, ZNF500, ZNF506, ZNF512B, ZNF532, ZNF562, ZNF566, ZNF587, ZNF589, ZNF600, ZNF609, ZNF646, ZNF669, ZNF672, ZNF674, ZNF692, ZNF7, ZNF714, ZNF724, ZNF773, ZNF774, ZNF791, ZNF793, ZNF808, ZRSR2

Column: 41598_2019_45047_MOESM4_ESM.xlsx-DE_gene_list-Unnamed_7
Caption: set of known genes involved in cardiogenesis and cardiomyocyte maturation, a PCA analysis (Table **S3**)  Table S3
Genes (1027): AAGAB, AASDH, ABCA1, ABHD10, ABL1, ACBD3, ACBD5, ACTC1, ACVR1B, ADAMTS15, ADGRG1, ADGRL3, ADSS2, AHCYL1, AHDC1, AKT3, ALDH5A1, ALDH9A1, ALG10B, AMHR2, AMMECR1L, AMN1, AMT, ANAPC5, ANGEL1, ANKRA2, ANKRD46, ANP32E, ANTKMT, AP1AR, APMAP, APOOL, ARB2A, ARCN1, ARF1, ARFGEF1, ARFIP1, ARHGAP10, ARHGAP19, ARHGEF2, ARHGEF33, ARHGEF7, ARHGEF9, ARIH1, ARL2BP, ARL5B, ARL6IP5, ARL8A, ARMCX1, ARMCX3, ARMCX5, ARNT, ARRDC3, ARRDC4, ARSK, ATAD2B, ATF1, ATF6, ATIC, ATP11B, ATP1B2, ATP2C1, ATP6V0A1, ATP6V1G2, ATRAID, ATXN10, AUH, AXIN2, AXL, B3GALNT1, BABAM1, BAG6, BAHD1, BBS2, BCAS2, BCL2L11, BDH2, BEX5, BKGD, BLOC1S3, BNIP3L, BOD1, BROX, BRWD3, BTD, BTN2A2, BUB3, C12orf76, C17orf58, C5orf22, C8orf33, C9orf72, CA14, CACNA1D, CACNG6, CAMK1G, CAMLG, CANX, CAPN2, CAPZB, CARM1, CASC3, CAT, CATSPERG, CBFA2T2, CBFA2T3, CBLL1, CBX2, CBX4, CC2D2A, CCDC28A, CCDC50, CCNDBP1, CCNG1, CCNH, CCNI, CCNT2, CCT2, CCT4, CD164, CD46, CD47, CDC16, CDC23, CDC34, CDC50A, CDCA8, CDIPT, CDK17, CDK19, CDKL3, CDKN1B, CDKN1C, CDYL, CENPV, CEP44, CEP57, CEP97, CERS6, CFAP97, CHD2, CHERP, CHIC1, CHMP3, CHMP5, CHP1, CHRM2, CIAO3, CIPC, CIRBP, CLASP1, CLCC1, CLCN6, CLK1, CLK4, CLN5, CLNS1A, CLOCK, CLSTN2, CMAS, CMYA5, CNIH1, CNOT6, CNPPD1, CNRIP1, COG8, COMMD3, COMMD6, COPB1, COPS2, COPS3, COPS4, COQ5, COQ8A, CORIN, COTL1, COX10, COX15, COX7A2, COX7A2L, CPE, CPEB4, CPNE1, CPNE3, CPSF6, CREB5, CREBL2, CREBRF, CREG1, CRLS1, CROCC, CSDE1, CSNK2A1, CSTF1, CUL4B, CUL5, CWC27, CXXC5, CYRIB, CYSTM1, DACT1, DAPK3, DARS1, DBP, DCAF11, DCAF5, DCTN4, DCX, DDC, DDX17, DDX25, DDX31, DDX3Y, DDX6, DEPP1, DEPTOR, DES, DHRS3, DHRS7, DHX15, DHX35, DHX40, DIP2B, DLG4, DNAJB4, DNAJB9, DOCK4, DOCK9, DPH5, DPH7, DPP6, DPP8, DPY19L4, DRAM2, DSP, DTX3, DUSP16, DVL3, DYNC2LI1, DYRK4, DYSF, DZIP3, EDIL3, EED, EFNA3, EHD3, EIF1AY, EIF1B, EIF2B2, EIF2B4, EIF3D, EIF4A2, EIF4H, ELAPOR1, ELAVL1, ELF3, ELFN1, ELL, ELOA, ELOVL5, ELP3, EMC7, ENOX1, ENPP4, EPC2, EPHX2, ERGIC1, ERMARD, ESD, ETNK1, EYA1, FAM120B, FAN1, FAR1, FARSB, FAXDC2, FBXL4, FBXL7, FBXO21, FBXO3, FBXO30, FBXO32, FBXW11, FERMT1, FGFR1OP2, FGGY, FHIP2A, FHIT, FIP1L1, FKBP7, FNIP1, FOXO3, FOXP1, FRG1, FTO, FUCA2, G0S2, GAB2, GALC, GALNT11, GALNT2, GATAD2B, GCLC, GCNT2, GDF15, GEMIN5, GID8, GJA3, GLG1, GLIS2, GMPR2, GNA14, GNAI1, GNAI3, GNPAT, GNS, GOLGA1, GOLGA7, GPANK1, GPCPD1, GPR137B, GPSM1, GRAMD2B, GRSF1, GSDMB, GSTA4, GTF3C3, GXYLT2, H2AC25, H2AC6, HADHB, HAPLN3, HAPSTR1, HBP1, HDIP1, HEATR1, HEATR5B, HEBP1, HEPH, HERC3, HES7, HIC2, HIF1A, HIGD2A, HINT1, HLA-DQB1, HMBOX1, HMGA2, HNRNPA0, HNRNPUL1, HOPX, HPDL, HSF1, HSPA13, IFI27L2, IFIT1, IGBP1, IGF1R, IKZF2, IKZF5, IMP3, IMPA1, INSR, IPO8, IRF2BP2, IRF2BPL, ISCA2, ITGB3BP, ITM2B, JAM3, JUND, KARS1, KAT6A, KBTBD7, KCNA5, KCNH2, KCTD12, KCTD5, KDM2B, KDM5B, KDM5C, KDM6B, KHNYN, KIAA1671, KIF19, KIF25, KIF26B, KIRREL1, KLF11, KLF2, KLF3, KLHDC1, KLHDC10, KLHL17, KLHL24, KLHL28, KLHL7, KLHL9, KPNA5, KRT10, KYAT3, LAMC1, LAMP2, LAS1L, LCMT1, LCORL, LDB3, LEF1, LIX1L, LLGL1, LMAN1, LMF1, LMOD1, LNX2, LOXL2, LPAR6, LRCH1, LRCH2, LRFN4, LRP12, LRP4, LRRC27, LSAMP, LSM11, LSM5, LTA4H, LTAP1, LYPD1, LYRM4, LZTFL1, MAF, MAGEF1, MAGEH1, MAN1B1, MAP3K7, MAP4K3, MAP4K5, MAPKAPK2, MARCHF5, MARCHF6, MARCHF7, MARS2, MAT2B, MAU2, MAX, MB, MBD2, MBNL2, MCL1, MCUB, MEAF6, MED12, MEF2C, MEF2D, METTL22, MFF, MFSD2B, MIB1, MICAL2, MKRN1, MMGT1, MMRN2, MMUT, MN1, MPPED1, MPPED2, MPST, MRFAP1, MRFAP1L1, MRPL30, MRPL45, MRPL50, MRPL9, MRPS14, MRPS23, MRPS27, MRPS5, MRRF, MSI2, MSL1, MT1E, MT1F, MT1G, MT1H, MT1X, MT2A, MTFR1, MTMR11, MTMR3, MTPAP, MTPN, MTTP, MTX2, MUC1, MVB12A, MVP, MYCL, MYCN, MYH6, MYNN, MYO7A, MYZAP, N4BP1, NAA25, NATD1, NBAS, NBR1, NCOA2, NDFIP1, NDRG1, NDST1, NDUFA10, NDUFB5, NDUFB7, NDUFS2, NDUFS4, NEDD1, NEK6, NELFA, NELL2, NEURL1B, NFIA, NFRKB, NFS1, NFU1, NFXL1, NGDN, NGFR, NHLRC2, NID1, NID2, NIPA1, NIPSNAP2, NKIRAS1, NKRF, NLGN1, NMD3, NMNAT3, NOA1, NOB1, NOL4L, NONO, NPY, NRBP1, NSMAF, NSMCE1, NSUN6, NT5C3A, NTAQ1, NUDT16L1, NUFIP2, NUP37, NUP62CL, NYAP1, NYNRIN, OCIAD1, OCRL, ODC1, OGT, OLFML3, OPA1, OPN3, OSBPL5, OSBPL8, OSER1, OSGEPL1, OTUD1, OXA1L, OXR1, P4HA1, PABPC4, PABPC5, PAFAH1B1, PAK1, PAK2, PAN2, PAQR3, PARD3, PARK7, PARM1, PATL1, PBX1, PBX3, PCBP1, PCDHB2, PCID2, PDCD4, PDGFA, PDLIM1, PDS5A, PEAR1, PELI2, PER1, PER2, PEX11B, PEX2, PEX5, PFKM, PFN2, PGAP2, PGM5, PHC3, PHF10, PHF11, PHF3, PHF6, PIAS1, PICALM, PIGB, PIGG, PIK3IP1, PIM3, PIP4P2, PIP5K1A, PIR, PJA2, PKIA, PLAG1, PLCG1, PLEKHG1, PLEKHG3, PLIN2, PLK2, PLN, PLVAP, PM20D2, PMPCB, PNRC1, POC1B, POLDIP3, POLR1B, POLR1D, POLR1H, POLR2M, POMT1, POR, PPM1A, PPP1CB, PPP1CC, PPP1R1A, PPP2CB, PPP2R5A, PREPL, PRKAA2, PRKAB2, PRKRA, PROX1, PRPF3, PRPF39, PRRC1, PRUNE1, PSAP, PSEN1, PSMA1, PSMD13, PSMD5, PTCD2, PTDSS1, PTK7, PTP4A3, PTPN1, PTPN23, PTPRF, PTRHD1, PXDC1, PYGM, RAB11A, RAB14, RAB28, RAB2B, RAB5B, RAD21, RANBP2, RANBP9, RAP2A, RASA1, RASSF5, RB1, RBBP7, RBCK1, RBM15, RBM27, RBM33, RBM38, RBM5, RBMS2, RBMX, RBMX2, RBPJ, RBPMS, RC3H2, RCHY1, RCL1, RCSD1, RELA, RELN, REPS1, REX1BD, RFK, RFX7, RGP1, RICTOR, RIOK2, RNF114, RNF13, RNF139, RNF146, RNF150, RNF166, RNF214, RNF38, RNF44, RNF5, RNMT, ROBO2, RPA1, RPIA, RPL30, RPL37A, RPS13, RRAGD, RSL24D1, RSPRY1, RTF2, RTL8A, RUFY1, RUMY3, RYK, RYR2, SACK1D, SASH1, SAT1, SATB1, SCAMP1, SCMH1, SCOC, SDCBP, SDCBP2, SDR39U1, SEC14L1, SEC24B, SELENBP1, SELENOP, SEMA3D, SEMA6B, SENP7, SEPTIN9, SERINC3, SERPINF1, SERPING1, SESN3, SETD5, SETDB1, SF1, SF3B1, SGPL1, SGSM1, SGTA, SH3BP5, SH3GLB1, SHC2, SIDT2, SIRT1, SIX4, SLC16A12, SLC16A14, SLC16A2, SLC16A9, SLC18B1, SLC25A12, SLC25A3, SLC25A36, SLC25A40, SLC30A1, SLC30A7, SLC35A5, SLC35D2, SLC35F5, SLC43A2, SLC44A2, SLC47A1, SLC4A1AP, SLC4A7, SLC8A1, SLITRK4, SMAD2, SMAD3, SMAD5, SMARCA1, SMARCC1, SMG7, SMIM14, SMPDL3A, SMPX, SMTNL2, SMYD1, SND1, SNRNP27, SNU13, SNW1, SNX2, SNX30, SNX4, SNX7, SORBS1, SORCS2, SORD, SOX11, SOX4, SP1, SPG21, SPIDR, SPIN4, SPINT2, SPOCK2, SPON2, SPSB3, SPTBN1, SRSF6, SSBP2, SSR1, ST7, STAG2, STAMBP, STAR, STARD3NL, STK24, STK25, STRAP, STRIP1, STRN4, STX6, SUN2, SUPT3H, SUPT4H1, SVBP, SYF2, SYPL1, TADA1, TAF12, TAF1D, TAF7, TAF9, TANC2, TBC1D13, TBC1D9, TBL1XR1, TBX5, TCF7L2, TDRP, TENT4B, TEPSIN, TERF2, TERF2IP, TESK2, TGFB2, TGIF2, TGM2, THAP10, THAP4, THAP9, THBD, THG1L, THRA, TIAL1, TIE1, TIMM9, TIPRL, TJAP1, TJP2, TM2D1, TM2D3, TM9SF3, TMED4, TMEM106B, TMEM126A, TMEM14C, TMEM167B, TMEM230, TMEM258, TMEM35A, TMEM59, TMEM69, TMEM74B, TMEM81, TMEM87B, TMEM94, TMTC4, TNKS, TNKS2, TNNI1, TNNT2, TOMM70, TOP2B, TP53BP2, TPP1, TRAPPC2, TRAPPC3, TRAPPC4, TRERF1, TRIM11, TRIM23, TRIM55, TRIP6, TRIQK, TRMT10A, TRMT11, TRMT112, TRUB1, TSC22D1, TSC22D3, TSPAN6, TSPYL4, TSPYL5, TTC17, TTC21B, TTC23, TTC28, TTC39C, TTC9C, TUG1, TUSC3, TXNIP, TXNL1, TYK2, TZMP1, UBE2D2, UBE2D3, UBE2E2, UBE2E3, UBE2H, UBE2R2, UBE3B, UBXN1, UFM1, UFSP2, UHMK1, UMAD1, UNC45B, UQCC6, UQCRC2, UQCRFS1, USP25, USP3, USP46, VAMP4, VGLL4, VIPAS39, VIRMA, VMA22, VPS35, VPS36, VPS37D, VPS51, VPS72, WAC, WARS2, WASF1, WASF2, WASF3, WASL, WDR26, WDR33, WDR41, WDR48, WDR89, WIPF3, WIZ, WSB1, WTAP, XIRP1, XPO1, XRCC1, YEATS2, YIPF3, YTHDF3, YWHAG, YY1, ZBED11, ZBTB33, ZBTB5, ZC3H7B, ZC3H8, ZCCHC24, ZCCHC3, ZCCHC7, ZDHHC17, ZFAND3, ZFAND5, ZFHX3, ZFP62, ZIK1, ZKSCAN4, ZKSCAN8, ZMYM2, ZMYM3, ZNF12, ZNF22, ZNF226, ZNF232, ZNF24, ZNF25, ZNF277, ZNF316, ZNF333, ZNF362, ZNF385A, ZNF451, ZNF467, ZNF484, ZNF496, ZNF516, ZNF529, ZNF548, ZNF550, ZNF678, ZNF703, ZNF738, ZNF77, ZNF772, ZNF776, ZNHIT3, ZNHIT6, ZRANB1, ZSCAN31, ZSCAN9, ZZZ3

Column: 41598_2019_45047_MOESM4_ESM.xlsx-DE_gene_list-Unnamed_10
Caption: set of known genes involved in cardiogenesis and cardiomyocyte maturation, a PCA analysis (Table **S3**)  Table S3
Genes (864): ABAT, ABCB8, ABHD3, ACAT2, ACO1, ACOX3, ACY1, ADGRD1, ADI1, ADM, ADRM1, ADSL, AEN, AGAP6, AGL, AGO2, AGPAT1, AGRN, AGTRAP, AHCTF1, AHSA1, AJM1, ALAS2, ALB, ALG1, ALKBH4, ALKBH6, ALMS1, ALYREF, ANKRD11, ANKRD54, ANTXR1, AOPEP, AP1S3, AP5B1, APEH, APEX2, ARFGAP2, ARHGAP24, ARHGAP40, ARL16, ARL6IP4, ARMC7, ARMC9, ASF1B, ASL, ASNS, ASXL2, ATF3, ATF5, ATF6B, ATP13A2, ATP6AP2, ATXN2L, AUNIP, AUP1, AURKAIP1, B3GNT4, B3GNT9, B4GALT7, B9D2, BACC1, BAK1, BANF1, BAX, BAZ1B, BCL7B, BCLAF1, BCR, BIN3, BLCAP, BLOC1S1, BLTP2, BMP2, BMPR1A, BOLA3, BRCA1, BRCA2, BRD7, BRI3BP, BUD23, BUD31, BZW1, C12orf43, C19orf25, C19orf47, C19orf81, C1orf122, C21orf58, C5, C6orf47, CACYBP, CALCR, CALR, CAPN10, CARMIL2, CARS1, CARS2, CC2D1B, CCDC106, CCDC137, CCDC142, CCDC18, CCDC81, CCHCR1, CCNE1, CCNF, CCNYL1, CCT7, CCZ1, CCZ1B, CD58, CDC123, CDC6, CDH12, CDV3, CENPL, CENPM, CENPN, CENPS, CENPW, CEP295, CEP85, CERS5, CES2, CETN2, CFAP95, CHAF1A, CHKA, CHST12, CHST6, CHST8, CIB1, CKMT2, CLDN16, CLDN19, CLEC16A, CLN6, CLSPN, CLVS2, CNN2, CNOT7, CNPY2, COA7, COL4A1, COL9A3, COMMD4, COPE, COPS6, COX11, COX20, CPSF3, CPTP, CPXM2, CRELD2, CRIPTO, CRK, CRLF1, CROT, CTBP1, CTCF, CTSA, CYP20A1, CYP51A1, DAXX, DBI, DCLRE1C, DCTN5, DDA1, DDI2, DDX11, DDX39A, DDX47, DEDD2, DEF8, DGCR6L, DGCR8, DHCR24, DHFR, DHRS7B, DHTKD1, DIABLO, DIAPH3, DIO3, DNAJB11, DNASE1, DOHH, DPP3, DPP9, DPY19L1, DRAP1, DUSP18, DUSP4, DYNC2I2, EBNA1BP2, EEF1A1, EEF1B2, EEF1D, EGLN2, EIF1AX, EIF2S2, EIF3E, EIF4G3, EIF5A, EIF6, ELL3, ELOB, ELOVL1, ELP6, ENSA, ENTREP1, ENTREP2, EPM2AIP1, ERBB4, ERCC2, ERH, ETF1, EXOSC10, EXOSC3, EXOSC6, FABP5, FADD, FADS1, FADS2, FADS6, FAM120A, FAM124A, FAM133B, FAM20A, FANCA, FARP1, FASTKD4, FBH1, FBXL18, FBXO42, FDPS, FDX2, FDXR, FEM1A, FGF22, FGG, FKBP11, FKBP2, FN1, FOXRED1, FPGS, FRMD4A, FRY, FSCN1, FTSJ3, FZD8, GAL, GALE, GALNT18, GAN, GAS2L1, GATD1, GCAT, GCDH, GEMIN2, GGT1, GIPC1, GJC1, GMNN, GNB5, GNG10, GOLM2, GPATCH2L, GPHRA, GPR137C, GRK6, GRWD1, GSDMD, GSK3A, GSS, GSTP1, GTF2H2, GTF3C5, GTPBP10, GTSE1, GYPB, GYS1, H1-2, H1-5, H2AX, H6PD, HAUS6, HAUS7, HAUS8, HCFC1R1, HDAC6, HERC2, HM13, HMBS, HMG20B, HMGB3, HNRNPA2B1, HNRNPC, HOOK3, HS3ST3A1, HSD17B7, HSP90AA1, HSP90AB1, HSPA1B, HSPA5, HSPBP1, HSPD1, HSPE1, HSPH1, HYOU1, IDH1, IFRD2, IGF2BP1, IGFLR1, IL17RA, ILRUN, IPO11, IQCE, IRF3, IRGQ, ISOC2, ITFG2, ITGA5, ITIH5, ITLN2, IVD, JADE1, JMJD6, KCNC4, KCNH6, KCNK1, KCTD11, KIAA0040, KIAA1143, KIF1A, KIF7, KIFBP, KLF8, KPNA6, KRI1, KRT18, KRT8, L1CAM, LAMTOR4, LASP1NB, LDLR, LDLRAD4, LDLRAP1, LHPP, LIMK1, LIMS1, LMNB1, LOC102724159, LPCAT1, LRP8, LRRC14, LRRC2, LRRC3, LYPLA1, MAGOHB, MAP1LC3B, MARS1, MAVS, MCAM, MCF2L2, MCM10, MCM4, MCMBP, MED11, MED27, MEGF8, MEPCE, METTL2A, METTL2B, MEX3D, MFAP3L, MFSD2A, MGAT1, MICOS10, MKI67, MLEC, MMAB, MME, MMS22L, MON1A, MON1B, MPDU1, MPHOSPH6, MPHOSPH8, MPV17L2, MRGBP, MRM2, MRPL23, MRPS11, MRPS15, MRPS17, MRPS18A, MSH2, MSRB1, MSTO1, MTERF1, MTFP1, MTG1, MTG2, MUC3A, MUL1, MYBL2, MYCBP, MYL11, MYO3A, N4BP3, NAA10, NAA40, NAA50, NACC1, NADSYN1, NANOG, NASP, NBPF20, NCAPG, NCKAP5L, NCLN, NDUFA11, NDUFA13, NDUFA5, NDUFAF8, NDUFC1, NDUFC2, NDUFS5, NDUFS8, NDUFV2, NECTIN2, NEK8, NFKBIA, NFKBID, NFYA, NHP2, NME2, NME6, NMT1, NOC2L, NOL12, NOL9, NOM1, NOMO1, NOP56, NOSIP, NPAT, NPC2, NPFFR1, NPM1, NQO2, NRCAM, NSMCE3, NSUN2, NUDC, NUDT1, NUDT22, NUFIP1, NUP214, NUP50, NUP98, NUS1, NUTF2, OGG1, OLFM2, OPA3, ORAI2, ORMDL2, OSTC, OSTF1, PAIP1, PAIP2B, PARD6A, PBX2, PCDH10, PCDH17, PCDHA1, PCDHA12, PCGF6, PCSK7, PDHB, PDIA3, PEG10, PET100, PFDN6, PFN1, PGAM1, PGP, PHC1, PHKG2, PHLDA3, PIGQ, PIK3C2A, PIK3R1, PIK3R2, PILRB, PITPNM1, PLCB3, PLCXD1, PLEKHG2, PLEKHJ1, PLPPR3, PLSCR3, PMEPA1, PNPLA3, PNPT1, PODN, POLA2, POLD4, POLE, POLQ, POLR1A, POLR2L, POLR3H, POM121, PPFIBP2, PPIC, PPIL1, PPM1H, PPP1R12C, PPP1R14B, PRELID1, PRKCQ, PRKD3, PRORP, PROS1, PRPF19, PRRT3, PRSS53, PSAT1, PSMC1, PSMC3, PSMC3IP, PSMC5, PSMD8, PSMD9, PSME2, PSMG4, PSPC1, PTMA, PTP4A2, PTPMT1, PXMP2, QPCTL, RAB15, RAB17, RAB1B, RAB5IF, RAB6A, RAD1, RAD54L, RAD9A, RALB, RALGAPA1, RALGAPB, RALY, RANBP1, RANBP3, RAP1B, RARRES2, RASL10B, RASSF10, RBBP4, RBBP5, RBM10, RBM14, RBM42, RBM8A, RBPMS2, RCC2, RDX, RECQL4, RELT, RER1, RFC2, RFX1, RHOBTB2, RHOF, RIBC2, RNASEH2A, RNF125, RNPS1, RPL10A, RPL12, RPL13A, RPL18A, RPL21, RPL23A, RPL24, RPL26L1, RPL29, RPL3, RPL35, RPL36A, RPL4, RPL5, RPL6, RPL7, RPL7A, RPL7L1, RPL9, RPLP0, RPS10, RPS12, RPS15, RPS17, RPS18, RPS2, RPS20, RPS25, RPS26, RPS27, RPS28, RPS3A, RPS4Y1, RPS6KA1, RPS7, RPS8, RPSA, RRM2, RRP36, RRP7A, RRS1, RTL9, RTN4RL1, RUVBL1, SALL2, SAMD1, SAR1A, SARNP, SAV1, SCAF11, SCAMP4, SDF2L1, SDHAF2, SDHD, SEC22B, SEC22C, SELENON, SELENOT, SEMA3G, SERHL2, SET, SETD1A, SF3A3, SFPQ, SFXN2, SFXN5, SH3GL1, SHISA3, SIRT7, SIVA1, SLC25A10, SLC27A4, SLC28A2, SLC2A8, SLC31A1, SLC35B4, SLC37A4, SLC38A12, SLC50A1, SLC52A2, SLC66A1, SLC7A5, SLC7A8, SLCO4A1, SLF1, SLFN13, SLX4, SMAD6, SMC5, SMN1, SMN2, SMO, SMPD4, SMS, SNAPC4, SNF8, SNRPA1, SNRPC, SNRPD3, SNRPF, SNRPG, SNRPN, SNX17, SNX22, SORCS1, SPAG1, SPC24, SPC25, SPCS2, SPNS1, SPSB2, SRGAP2B, SRGAP2C, SRP14, SRRT, SSU72, ST6GALNAC2, STAT3, STEAP1B, STIP1, STK17A, STRADB, STRBP, STUB1, SUMO1, SURF2, SV2B, SWAP70, SWI5, TAF2, TAGLN, TAGLN2, TALDO1, TARS1, TARS2, TBC1D16, TBC1D2B, TBC1D31, TBCA, TBCC, TCEAL9, TCF19, TCF7, TCN2, TCOF1, TECR, TEDC1, TEX261, TFAM, THOC3, TIGD5, TIMCC, TIMM10, TIMM13, TIMM23B, TIMM8B, TK1, TLK2, TM2D2, TM7SF2, TMA7, TMED1, TMEM115, TMEM177, TMEM254, TMEM41A, TMEM41B, TMEM53, TMSB4X, TMX2, TNFRSF11A, TOMM40, TOP3A, TOPORS, TOR3A, TOX4, TP53I13, TRAF2, TRDN, TRIM2, TRIM26, TRIM56, TRIML2, TRMT2B, TRMT44, TRNP1, TROAP, TRPA1, TRPM7, TRPV3, TSEN2, TSKU, TSLIG1, TSPAN13, TSPAN14, TTF1, TTF2, TTL, TUBB2A, TUBB3, TULP3, TXNDC12, TYMS, TYW1, TYW1B, UBE2K, UBTF, UBXN2A, UCK1, UGGT1, UQCRB, USB1, USP12, UXS1, VCF2, VCP, VEPH1, VEZT, VGLL3, VLDLR, VMA12, VOPP1, VPS25, VPS33A, VRK1, VTI1A, WDR4, WDR5, WDR62, WDR77, WFS1, XKR8, XPOT, XRCC2, XTBD1, YBX1, YIF1A, YJU2B, YLPM1, YTHDF1, YWHAB, YWHAZ, ZBED1, ZBTB7A, ZDHHC8, ZFP82, ZFTA, ZFY, ZNF106, ZNF124, ZNF140, ZNF318, ZNF32, ZNF331, ZNF367, ZNF37A, ZNF426, ZNF430, ZNF500, ZNF513, ZNF547, ZNF552, ZNF562, ZNF582, ZNF587, ZNF589, ZNF600, ZNF611, ZNF629, ZNF668, ZNF672, ZNF689, ZNF701, ZNF714, ZNF724, ZNF75A, ZNF773, ZNF789, ZNF793, ZNF808, ZNF888
